Paper: PMC12533209
Source: Rummagene, which extracts columns of genes from supplementary tables. Genes are given as human symbols even where the study used another organism, and not in the table's order.

Column: ADVS-12-e08940.nxml-Table_1-Gene
Genes (8): ALPL, ANGPT1, CACNA1C, CXCL12, GJA1, PTGS2, SPP1, VEGFA

Column: ADVS-12-e08940-s002.xlsx-Suppl_Table_S4-Unnamed_1
Genes (46): ACTG2, ANLN, ANO1, AQP1, ASPM, BIRC5, BUB1, CAVIN4, CCDC85A, CCNA2, CCNB1, CCNB2, CDC20, CDKN3, CEP55, CHRM3, DEPDC1, DKK1, DLGAP5, EREG, GABRB2, GTSE1, KIF14, KIF20A, KRTAP1-1, LMCD1, LRRC15, MFAP5, NEK2, NRG1, NUF2, OXTR, PBK, PCDH10, PCDH7, RPS4Y1, RRM2, SACK1D, SERPINB7, SHCBP1, STXBP6, TMEFF2, TMSB15A, TSPAN13, TTK, XG
